Paper: PMC10683354
Gene lists read by software from the paper's tables and supplementary files (Rummagene). Names were converted to human gene symbols, whatever the organism studied; row order is not kept.

Column: 12967_2023_4704_MOESM1_ESM.docx-1-Name
Caption: Furthermore, the cohort of Chinese patients with hepatitis B virus (HBV) infection (CHCC-HBV) included **1**  Additional file 1: Figure S1. Representative immunohistochemistry images of hnRNPA2B1 expression in tissue microarrays of different HCC patients. T represents tumor tissues; N represents paired adjective non-tumor tissues. Figure S2. A. Differential expression of hnRNPA2B1 in HBV-positive and negative HCC patients. B. Differential expression of hnRNPA2B1 in HCC patients infected with HBV or HCV. C. Differences in hnRNPA2B1 expression across clinical grades in HCC patients infected with HBV or HCV. D. Differential expression of hnRNPA2B1 in HCC patients with age-specific clinical classifications. Statistical analysis was performed using student's T-test to determine the significance of differences. *p < 0.05, **p < 0.01, ***p < 0.001, ****p < 0.0001. Figure S3. A. Immune cell infiltration of the CHCC cohort was analyzed using the ImmuCellAI method. The median value of hnRNPA2B1 expression was used to divide the high and low groups. B. Correlation between hnRNPA2B1 expression and immune cell infiltration. C. hnRNPA2B1 expression and MAIT, CD8_T, Exhausted immune infiltration differences. Figure S4. Heatmap of differential expression of Huh7 cells in NT and sgA2B1 groups. (n = 3). Figure S5. Heatmap of the correlation between A2B1 expression and immune infiltration in HCC patients. Table S1. The detail of gene expression profiles of hepatocellular carcinoma. Table S2. Sequences for quantitative real-time PCR, PCR and sgRNA. Table S3. Comparison of differences in clinical information between patients grouped by high and low hnRNPA2B1 expression in the CHCC-HBV dataset. Table S4. Relative Quantification of metabolites in NT and sgA2B1 HuH7 cells using high-performance liquid chromatography/mass spectrometry (HPLC/MS) and gas chromatography/MS (GC/MS)
Genes (8): FBP1, G6PC1, HK1, HK2, PCK1, PCK2, PFKL, PKM
